Paper: PMC9373478
Gene lists read by software from the paper's tables and supplementary files (Rummagene). Names were converted to human gene symbols, whatever the organism studied; row order is not kept.

Column: 12967_2022_3567_MOESM9_ESM.xlsx-Sheet1-Gene_refGene
Caption: The top 10 gene-level CNVs were observed in NFKBIA (77%), MCL1 (63%), MAP2K3 (53%), HSP**9**  Additional file 9: Table S3. SNV information
Genes (244): EML4 HDAC2 BAP1 MYOD1 BRINP3 ZNRF3 FLT4 ZNF521 MED12 MEN1 SYNE1 ATM NSD3 SMAD4 BRIP1 ADH1B KRT8 TERT EWSR1 IDH1 GPC1 DROSHA CBL RASAL1 ARHGAP6 JAK2 MMP8 CYP2E1 GALNT12 CYP2D6 ERC1 SLC16A1 PALB2 ALS2CL KDM4D KEAP1 ARHGAP9 ATR ATRX NTRK3 RB1 SERP2 GSTT1 NPM1 EP300 AKT3 CADM1 GABBR2 DDIT3 PBRM1 VEGFC CFH PIK3C2G PCMTD1 TEKT4 KMT2B DICER1 ZFHX3 FANCE ROS1 ERBB4 MSN SPRY4 FLT1 IGF1R PIK3R2 PHOX2B MTOR CSF1R PNMT RAD50 CHD4 CD1D SOX9 EPHX1 KDM5C RICTOR ING2 KDM5A BRINP1 EIF1AX PLCG2 ADGRA2 NUDC LRRC4C SH2D1A MSH6 RECQL4 TPM3 BTK APAF1 NT5C2 SENP5 GXYLT1 NFE2L2 HDAC8 MAP3K5 EXT2 SDHA BMPR1A H3C3 NSD1 MPL NPY PIK3C3 ARID2 RPTOR EZR CD68 TGFBR2 FZD1 FGF19 SMARCA4 TTLL5 PAK2 AURKB RBM10 IRF4 WWTR1 FOXO3 FAT1 PLK1 PRKCI PREX2 IRS1 TP53 RHOA PMS2 SRCAP PPM1D FANCA THRA BCAT1 LYN TP63 PTPRT ARAF KMT2C RET KRT18 ERBB3 CTCF FOXL2 STAT6 TSPYL2 CSMD3 ARID1A KDM6A FANCL PFKFB2 DNMT3A PFKFB1 TOP1 FGFR2 ARID1B PIK3CA CD79A CDH1 APC H3C11 PIK3R1 BIRC3 KMT2A AGTRAP RUNX1 RUNX1T1 MAP2K1 TCF7L2 PIK3CG UBR5 TPMT CCDC178 MAP3K13 EPHB1 TPI1 AKT1 FBXO11 HSPA4 ANK1 SPTA1 STK11 MYC KIT TET1 PGK2 TET2 STAT3 PKHD1 LIFR PHF8 BCL11B FOXP1 BRD7 HSP90AA1 FAT4 MYCN JAK3 NTRK2 DMD H3-3A DOT1L PTPRD CTNNB1 ALK EPHA5 STAG2 NSD2 IRS2 PDK3 SFRP1 PTEN CDKN2A CASP8 CLEC1B SDC4 MAP2K7 ERRFI1 MYH9 AR CHEK2 KHDRBS2 MDM4 MAP3K1 PROKR2 ADAM29 NOTCH2 TNFRSF11A BCR CTNNA1 CREBBP MGA LRP1B ZFHX4 ZRSR2 ACVR2A KMT2D MTBP KRAS MSI2 PRDM1 INPP4B POLD1 BRAF LIMD1

Column: 12967_2022_3567_MOESM9_ESM.xlsx-Sheet1-gene
Caption: The top 10 gene-level CNVs were observed in NFKBIA (77%), MCL1 (63%), MAP2K3 (53%), HSP**9**  Additional file 9: Table S3. SNV information
Genes (245): CREBBP NPM1 KEAP1 LRP1B CHEK2 PBRM1 PLK1 CYP2D6 GPC1 KRAS PHF8 MSI2 FGFR2 TPI1 PNMT ERC1 NFE2L2 DICER1 ERRFI1 TCF7L2 RB1 TGFBR2 H3C11 PFKFB2 RET CCDC178 NSD3 PTPRD SERP2 EML4 BMPR1A TPMT ARID2 PIK3C2G PIK3CA NTRK2 ARID1A IGF1R CTNNB1 MEN1 FLT4 WWTR1 NT5C2 NUDC MYCN MAP2K7 BRINP3 PIK3R1 ALS2CL PHOX2B BCAT1 MDM4 MED12 CFH SDHA SMAD4 BRD7 GABBR2 FANCA FBXO11 SRCAP CLEC1B TERT AKT3 TP53 LIMD1 TP63 CYP2E1 RASAL1 RPTOR ZNRF3 FANCE BTK ZRSR2 KRT18 STAT3 SLC16A1 CD1D KDM4D TEKT4 FLT1 APC PTEN GALNT12 PREX2 PROKR2 ARHGAP9 PALB2 CADM1 ATR PIK3CG ADGRA2 IDH1 ANK1 H3-3A TET2 ERBB3 PRKCI EIF1AX ADAM29 CD79A FAT1 CD68 TSPYL2 BRIP1 BRAF ALK STAG2 GSTT1 FANCL PAK2 MAP3K13 AKT1 POLD1 ATRX JAK3 DDIT3 THRA UBR5 STAT6 TPM3 FOXL2 GXYLT1 RAD50 ARAF FZD1 NSD2 PPM1D HSPA4 KMT2A SPTA1 PMS2 MAP3K1 RHOA VEGFC IRS2 ACVR2A RUNX1 HDAC8 INPP4B PRDM1 CDH1 MMP8 PCMTD1 CASP8 RUNX1T1 TNFRSF11A SOX9 SFRP1 PKHD1 BIRC3 HDAC2 ARHGAP6 FAT4 ARID1B KIT KHDRBS2 BCR BRINP1 EPHX1 ATM DOT1L CSMD3 AR CHD4 APAF1 RICTOR ADH1B NPY RBM10 STK11 JAK2 MTBP FOXO3 MYH9 NOTCH2 PIK3C3 PTPRT IRF4 FGF19 TTLL5 CBL BIVM-ERCC5 MYOD1 PIK3R2 SPRY4 SENP5 LYN EP300 KRT8 KDM6A ING2 MGA DNMT3A NTRK3 PLCG2 NSD1 RECQL4 H3C3 CTCF ZFHX4 MAP3K5 BCL11B TET1 IRS1 SDC4 BAP1 DROSHA HSP90AA1 EPHA5 CDKN2A ZNF521 LIFR MSN PGK2 AGTRAP SMARCA4 FOXP1 AURKB KMT2B SH2D1A DMD SYNE1 CTNNA1 MAP2K1 EZR MTOR LRRC4C ZFHX3 KDM5C PFKFB1 CSF1R KDM5A ERBB4 PDK3 MYC KMT2D MPL EPHB1 MSH6 EWSR1 TOP1 ROS1 EXT2 KMT2C

Column: 12967_2022_3567_MOESM12_ESM.xlsx-Supplementary_file_1_genelist-DVL1
Caption: Wuxi, China covering 2.43 Mb of the human genome with 1632 genes (Additional file **12**)  Additional file 12: Table S6. Gene list of NGS panel
Genes (1571): HLA-A KDM5A D2HGDH UBA1 CYP2C8 BCL2L2-PABPN1 PDGFB ADSS2 MAP2K4 MEIS1 WWTR1 HSPA5 CLIP1 GNAQ BMX ABCC2 SETD2 TSPYL2 SUMO1 IGSF3 PYROXD1 DOT1L CNKSR3 MEP1B ACO1 MMP9 LY96 SBDS UBE2I RNASE2 PRPF39 TRRAP APCS CD28 ERCC2 HOXB13 CD47 MLH3 TP53 UGT1A3 TEKT4 AK7 RAC1 KCNB2 SLIT2 PCNA EED ABCC1 FES CDK1 PTPRG BMPR1A TIGD6 UMPS APOE HSD3B1 LIMD1 UTY RSPO1 TRAF2 MAP2K3 NEU2 BRWD1 CTSS NFXL1 JMJD6 ENO2 CSF3R LDHC PGAP3 NQO2 TSHR CAMK2N1 S100A4 EPHX1 MAGI1 PDHA1 ATR SLC5A8 RAF1 GXYLT1 SHISA5 FMO3 PDGFRA H4C1 CYP2C19 TCF4 SLC31A1 STK11 PAX5 DPEP1 KEL TTLL2 IDH3A HAUS2 WNT4 DEPDC5 GSR RASAL1 RRP1B STRN EPHB6 ZMIZ1 IRF4 JAK3 FRS2 RNF43 KLF6 BLNK SLC7A8 HNRNPA2B1 PPP2R1A PGK2 LGR5 FLI1 DDR1 INHBA GPX5 HEXB PTEN IL17F MMP16 METAP1 CPA1 PTPRB RHOC SNX6 LHCGR H3C6 RAD52 ALK IDH1 SUGCT CXXC4 BLM TAF15 JAG1 EPCAM MEF2B MYH9 CHD4 LIG4 ANK1 MGMT PINLYP TGM2 FAT2 UGT1A10 LAMP3 PTPN1 PRDM2 H3C10 KLC1 PRKDC GGCT TEX14 DNAJB1 RGS5 CPA2 GEMIN4 SLC16A7 LRP5 ERAP1 THRB DROSHA ERBB2 HDAC2 CYP3A5 DLD IKBKE BRS3 MAP3K5 XIRP1 SOD2 CARD11 CCND3 DOCK2 SDC4 USP9X NCOA6 ACVR1B MAPK3 POLR1G CSNK2A1 GRM3 SMARCA1 NFE2L2 NACC1 PUS1 AFF4 RBM10 ADHFE1 CDKN1C MYBL2 MAP2K7 TGFBR1 WAS DDX27 BCL2 DHFR PLXNC1 SETD6 CREB1 TYMP ING3 MAD1L1 PDPK1 PGAM1 MOV10L1 ADRB1 ZIC3 TNRC18 KPNA4 NUP93 BTN3A1 NEO1 NFATC2 ADAMTS6 NUP85 CUL3 UGT1A4 RUNX1T1 BAIAP2L1 PTTG1 COL4A1 BCAT1 PFKFB1 PDE6C SLC34A2 ASXL2 PTPRJ MTAP EXT2 TRIM33 HOOK3 FGF23 CD68 EXO1 ZNF276 POLK CYP1A1 COL1A2 PTPRT JPT1 TARBP2 PTPN11 B9D2 GSTA1 CXCL8 AFDN NUDC AKT2 GDNF MAP3K14 NPM1 STMN1 ACVR2A SH3GL2 FCGR2A CD79A MED19 NRAS BAK1 QKI CCNB1 PDE5A AR TEP1 AOX1 WWC3 PDE10A GLRX2 CS TIMP3 ERC1 CRYZ ITGAL NT5C2 GSK3B AGTRAP BTG2 AXIN2 SOX9 CADM1 ZFHX4 PIK3CA KITLG PIK3C2G WT1 RNF128 PEG3 ING1 MSI2 EPRS1 MAP3K1 CSMD3 RARA STAT2 GSTT1 NF2 MFSD11 IL23R SUCLG1 PDE11A MAGI3 HAT1 PTCH1 NEK8 UBR3 TP63 EIF4EBP1 PDP1 FGF19 STS SMN1 RBP2 APAF1 MALT1 SDHAF2 MCM4 BCL2L1 PLCG2 KDM6A AMER1 PGR PFKM MAP3K4 MMP11 SDHD BAP1 MPL ITPA TSPAN31 CCND1 WWP1 ADAMTSL1 KLF4 FOXL2 CTSE CACNA2D2 MAGI2 EPHA7 PTGES WRN MIA2 MIF BRD7 RAD50 NOTCH2 OBSCN TES DMAC2L CLEC4G MYO10 INPP5D TCN1 GALNT14 CBR4 MYB HNF4A PDCD1LG2 KRT19 ESRP1 LDHAL6A PNMT MUTYH FLT3 CALM2 HLA-DRB1 CCNB3 CBL ECT2L HAS3 SULT2B1 CDC25B ATF1 MAPK11 DIAPH1 PCM1 BARD1 PAK3 RTEL1 PRKACA FH HSP90AA1 ARID5B POLD1 TKT RYR2 AXL RBM27 SIPA1L2 DLAT PMM2 ASPM TUBB3 ERI1 MLLT1 ARHGAP19 GATA1 XPO5 NAV3 SETD1B ATP10B HAL HEY1 FLOT1 MYCL PCLO ADRB3 FANCA PDXK SMARCD1 CCNE1 SOX2 TAB1 MET TACC1 CYP1A2 FGF4 DMD CSF1R ARID2 ACVR2B CASP7 DIDO1 PPHLN1 CLK3 SPTA1 AKR1C4 PKD1 ARAF TMEM51 SUZ12 EPHA3 CCNA2 NSD2 DAXX ABCA8 RAN CNOT1 PCMTD1 ID3 AMPH ATP7A COX18 TYRO3 LIG3 RAD21 CIITA NNT ERCC5 H3C8 SYK GALE CAPG LONRF3 EGR1 TTC36 MAPK1 TMPRSS15 PTPN23 KDM5C HSPA4 ATP9B UGT1A9 LRRC4C ZIM2 FOLR2 NLRP3 DBT GSTO1 XBP1 TERT ROS1 RRAGC FAT4 TAF1 LZTR1 ESR1 TFG CA2 NOTCH4 CLTC SUFU ADAMTSL4 THADA PRKN GCK PHF6 AURKA MLLT3 NOS3 LDHB FANCC CD55 TENT5C CDK7 SETD3 AKR1C3 H3C1 PPM1D ZBBX ALDOB PFKFB4 AKTIP IL21R ANO1 TAGAP IGF2 PTGS2 STAT3 SDHC MSH3 BAZ2B FGF16 CUX1 GLI1 SYN1 CCND2 KIT SMARCB1 RAD51D EPAS1 AXIN1 RHOA GPC1 CASP3 FECH HCAR2 STAT5B ABCC4 MDM2 RICTOR GRM8 MAP4K5 NCAM2 FGF3 ABCA13 POU5F1 FDPS RABGAP1L PLAG1 TBC1D20 BTF3 ESR2 NBN LIFR CDK8 PLAUR SCUBE2 ZNF711 ENO1 RHOBTB2 NTRK1 EPHA5 UGT1A8 ANKRA2 H3C4 EZR SLC9A9 TOMM40L CA1 DNMT3A FOXO1 FLT1 PDE4DIP ETS1 SLC28A3 PDPN LEPR PIK3R1 LTA4H BAX AKR1C2 PTK2 EP400 EIF3A PREP CDH19 PLCB3 DIS3 CYP2D7 PALB2 LRP6 TYMS PIK3C2B FAS IRS2 GRIK1 POLH CD44 GLI3 CDK2 BRD9 TECPR2 MAGOHB IL2 NUDT15 ADGRB3 NFKBIA NPC1 SRGAP3 CMPK1 TRA2A TGFBR3 TTF1 NAT2 SMYD2 SEL1L3 RHBDF2 SASH1 NALCN MAP4K3 SDCBP IGSF10 CXCR4 ACADL RPS6KA3 H3C2 SLC10A2 CHD2 ZNF217 SLC22A1 APEX1 PDCD1 TPI1 SERPINA7 GAK FANCI PGK1 CFH MEN1 RALA WNT1 ARPC2 LIPF UBE3C MTOR BRINP3 FGFR3 SLCO1B1 KEAP1 PBRM1 IL33R H3-3A PFKL UBE2D2 B2M CAMK1 BSG NCOR1 MACC1 PIK3C3 NDUFS1 PON1 GSS CASP9 ALG9 EGFR CYBA CHST3 ZNF189 GLB1 ARL6IP6 PKM DAB2IP STX5 SRCAP TMEM170A TOP1 LATS1 MED12 DPYD RPS6KB1 PNP STAT6 TM6SF1 STAT1 HYOU1 VEGFD SENP5 HK2 TPMT PFKP REL ERRFI1 ZBTB17 STRADA MKRN1 ADIPOQ BRINP1 FGF14 RAD51 MTBP HMGCR CXCL3 SULT1C4 SFRP2 ERCC3 FEV CDC73 FOXP1 GABRA6 PPFIBP1 SFN CRABP2 SIGLEC7 NR3C1 GOLGA5 CYP2A7 PAK1 ALOX12 PDP2 EGF ETV5 SEMA3F PPARG PIM1 HASPIN FOLR3 KRAS IRF1 SPRY2 NME1 ACP3 IKZF3 PPP2CB MITF SLC16A1 BTG1 RHOT1 TCL1A FGF10 MRM2 JAK1 PLA2G7 TAF9 ZZZ3 CDKL3 ZNF226 TSG101 SIRT2 POLE ADCY10 MCL1 IFNL3 BCOR PPIP5K2 CSF2RB FGFR1 EIF4A2 SUV39H2 TTK SLCO1B3 FAM149A DLG4 PROKR2 ADRB2 MYADM PRKCI RAMP3 SLC22A4 HIP1 GABBR1 GSTP1 ZBTB2 ALDOC DDX6 HADH HK3 DTYMK SERPINB3 CALR NR1I2 UBR5 LTF FCN2 FANCG LGALS3 UBE2E3 CCNB2 ERP44 TMEM127 RPTOR BIVM-ERCC5 XRCC6 ARMS2 JUN CCNE2 CYP19A1 RECQL4 ASXL1 VRK2 MSN NCOA1 CYP3A4 H1-2 AKNA ITCH SLC28A1 RECQL LAMA3 SPG7 IL16 MSH6 RAD51B GSN LDHAL6B PREX2 FBXW7 PPP2R5D HSPA8 CCN6 MRE11 ZNF703 CYLD HK1 EP300 FCHSD1 CNOT8 ABCB1 PDHX STAT5A NKX2-1 LMO1 ITGA4 SYNE2 ARID4A H3C11 GNA13 TPH2 NAMPT WARS1 TMEM67 COL6A2 CPA4 HMGXB3 AZGP1 FMO1 PFKFB3 CDKN1A DDIT3 FAP ITGA5 PIK3R2 STT3A LGALS3BP NTRK3 RUSC1 SIRPA SOCS1 HLA-G STIM1 MLH1 PAK2 CLIC1 CHEK2 UBE2D1 MKI67 MRPL13 FUBP1 PPP2CA ENO3 DOCK11 PARP1 OTOS KARS1 MED12L PC ATRX GRB7 XPA RANBP2 PI4KA ERAP2 CALM3 SNAPC5 PTPRD TRMT61B TSC2 ING5 GMEB1 GPI BUB1B SPC24 KIF15 RB1 EPHB1 TRPV4 ARNT CDKN1B RRM1 NAGA TNFRSF11A BRCA1 GUSB BCL6 RPS6KC1 SF3B1 HERPUD1 CD74 MSH5 NRG1 DLST NAB1 PMEL XRCC1 CA14 ABCG2 PNO1 RALB PYGM MRPL19 CYB561D2 C8orf34 FLT4 UPF2 TPM4 HLA-DRA ZDHHC17 TET2 ACADSB CBFB TFF1 TCF7L1 GSTM1 FKBP4 PPM1E WEE1 NEDD4L CALD1 TNFRSF14 ARHGAP6 NLGN4X MAP3K13 SDHA COL1A1 SHOX NTRK2 PDK1 RBP4 MDM4 ALDH2 DICER1 ITGA2B NR3C2 KHDRBS2 THRA SHROOM3 DCTN1 MYD88 TACC3 TRPS1 DUSP2 DCK HLA-DQB1 BRCA2 TPBG MAP2K2 NQO1 TGFBR2 MAOB ATP5MK PRKAR1A HAGH MTHFR CDKN2C AKT1 SERP2 ASH1L SNRNP200 TNFSF14 UGT1A7 PTGR1 FANCE ST14 PTPN22 ERBB4 CRHBP XPC CRBN ID2 EPHA2 AIP HNF1A RNF146 KMT5A RORC H3C12 CDKN2A OTOP1 ABL2 RAD51C PDK3 ABCC11 ING2 HCN4 APC HNF1B FANCL AREG CHD1 CLEC1B HSD17B4 SLC16A8 CAMK2A NF1 ERCC6 TEK ATAD3B SH2B3 MMP8 MITD1 CPB2 MMP13 CRLF2 KDM4D FGF6 PIK3CG EREG SCD RUNX1 SH2D1A TNFSF13B EPHX2 NR1I3 TCF3 GOPC PMS1 GPX6 CCL1 LSM14A NT5C3A CSDE1 ENOSF1 ITGAV APOB KMT2D ZC3H13 LRRC34 C20orf96 CYP1B1 PRSS1 CEP120 DLL3 IRF8 TSC1 DSCAM ACVR1 AKAP9 SRXN1 SHMT1 MARK2 GRIN2A IDH2 KTN1 SPEN BAG1 POLB PAPOLG ALOX12B GDF7 INS-IGF2 ALDOA BRIP1 RAB27A BIRC5 INPP4B RUNX3 ITGB2 FYN CD40LG CATSPERT SMAD4 CBR3 PKLR FGFR2 IARS1 CA4 NME1-NME2 RNF19A ABCB11 HLA-DQA1 EMSY CD1D ACO2 RXRA TOP2A GSTA3 RASGRF2 NUTM1 ETV1 IKBKB NR4A3 GABRP RPA4 HIF1A CAST ERCC4 EPHA4 AHR PDIA2 EPS15 HNRNPH1 JAK2 TNNC1 SLC22A16 DNMT1 TET1 BCL11B ARFRP1 IRF2 MAP1B VEGFA GNA11 CBX7 NFASC MDH2 E2F1 NMRAL1 COL11A1 STAT4 HPGDS CRTC1 SLX4 CTSA SLIT1 PTGR3 GREM1 AZU1 XDH USP25 GLRX POLR3H PDGFA GLO1 BCL2L11 ZNRF3 ULK4 HLA-B CASP2 TRIM24 TUBB1 ULBP3 SYNE1 PGBD3 GAPDHS G6PC1 DERL3 CYP4B1 CPLANE1 CDC25A ACE SLC19A1 TBL1XR1 SELL LYN LRP2 AQP9 ZRSR2 IL1B MYOD1 CYP46A1 PDGFRB MAX RRAS2 EIF1AX LY86 TRIM27 NCOR2 GALNT12 KLHL12 PPARD MTF1 HLA-DPA1 HRAS ETV6 GPC3 PML STRBP TBX3 ANKRD46 FCGR3A BRAF ADAM29 ADGRA2 KMT2C XRCC5 C9orf72 PIK3CB IRS1 MGA PPP2R1B ZFHX3 RRM2 PDK4 ACP5 ACOT13 USP6 CCR4 STOML1 RHEB TBC1D8B ZNF331 CAV1 KMT2B PLK1 IRF6 CHEK1 SOS2 GABBR2 FOLH1 TBX5 PAQR8 KRT8 CTSD BCORL1 DST PALLD ARHGEF7 ATM HLA-DOA EWSR1 SDHB BTRC PPP6C TXNRD1 AKT3 CYP2B6 IQGAP1 PURA BORCS8-MEF2B BUB1 TPH1 BCR SAMD9L SPOP FOXO3 FRAS1 IL13 YAP1 FAT1 FLCN HLA-C TSN PHKG2 FANCD2 SOX17 PFKFB2 TNFRSF10B NSD1 ABCA1 NSD3 RASSF1 POFUT2 TRAF7 FIBCD1 PRF1 PDK2 ALS2CL BID SRSF2 FGFR4 CYP2E1 TTLL5 PCK1 FN1 ACTR8 CA9 CARS1 GPM6A NOTCH1 VSIG10 PHF8 SEMA3C ZNF521 PLEKHA1 PKHD1 MLLT10 ACSM2A RAD54L HLA-DOB ARID1A CBX5 CRKL PNRC1 BCL10 ADAM22 EZH2 UPP1 CD79B GATA2 IGF1R IDH3B ABCC9 TNFRSF19 KPNB1 ERBB3 TNFRSF10D SLC28A2 KMT2A ULK3 ADH1B EML4 EPHB4 TNRC6A EIF4A1 FCN1 MAPKAP1 ETF1 COA8 FHIT KLHL6 VHL FCRL1 CDA SCN10A SPRY4 NUDT2 SUCLA2 H2BC5 RARG HPDL SMO BTK TTR REV3L ARMC5 SEMA3B CA13 SPAG17 KRT14 CDKN2B GPX7 CBLB MSH2 CST6 L2HGDH P2RY8 PLAT OGDH TLR2 TCF7L2 MTRR CEBPA TNFRSF11B ERG PHOX2B FBXO11 CYP2D6 CENPF FPGS ATAD5 CDH1 IPO7 GAPDH CDK12 MYCN PDE4B FASLG LRP1B KSR2 NME2 KLLN SLC45A3 SLC22A2 TPM3 ALB GANC ABCC5 AGO1 VWF TNFAIP3 ACTG1 VEGFC CACNA2D4 MAP3K7 DLG5 TUBD1 AURKB ATIC CYP2A6 KCNJ2 EXT1 PRKCB ABL1 KIAA1210 SYNPO2 EXOSC8 FUS ARRDC3 ARHGAP4 CTNNB1 WNT11 STAG2 FAM131B MTHFD1 DYNC2H1 LDHA C22orf23 PTPRK TNKS AFF1 SUCLG2 UGT1A6 CCNA1 SLC16A3 TMPRSS2 HOXB4 PRSS8 FZD1 IL7R DENND1A ABCC6 FOXM1 ZMYND10 COL18A1 CD180 IRAK1 TLR4 CIC KMO ZNF2 PLEKHH2 IKZF1 SMAD7 PRDM1 NAB2 TGFB1 HDAC1 GATA6 CSNK1A1 ROCK1 SRC DSE KDR PLAU XRCC3 ELMO1 CEP57 RASGRF1 UGT1A5 CD274 KYAT1 SLC22A12 SOX1 FAT3 PKD2 UBC CDK10 DDR2 CCDC178 WRAP53 CDK6 BARX1 ITGAX KRT18 C1orf167 ARID1B DAZL KAT6B SETBP1 SLC10A1 TPP1 BCL2L2 ETV4 NPY HIC1 ACSS2 MST1R PMS2 TOP2B CAB39 SMAD2 HDAC8 CTCF SLC6A4 RARB CYP2A13 COL4A5 PHKA2 CDO1 PAH RIC1 CANT1 NCOA4 SS18 BIRC3 EIF4G3 ERCC1 AMPD1 SMS NT5C1A LARS2 CYFIP1 LRIG3 LANCL1 RELA SMARCA4 MBD4 FASN MYC TNRC6B FOXA1 PDHB CYP2R1 H3C7 NOTCH3 CTNND1 PDPR GALNS GNAS CTNNA1 POT1 MAP2K1 SMN2 SGK1 IL20RA ZNF444 GATA3 SFRP1 XPO1 IL6ST CDK4 TP73 FNTA KAT6A ZNF805 HOXC4 ANTXR2 H3C3 CBR1 CDH8 U2AF1 NPFF HGF HOXA13 SMAD3 CXCL1 ATP7B HSPA1B MGAM GGH MMAB ABCC3 CASP8 H3-3B CD40 AKR1B1 PARP2 KIF5B UGT1A1 FAM135B MED23 CREBBP F13A1 SNCAIP PPIF IGF1 ARHGAP9 MTR NEDD4 ADH1C FANCF RET IDH3G RIPK2 CYP2C9 DDX3X BRD4
